Paper: PMC10082206
Gene lists read by software from the paper's tables and supplementary files (Rummagene). Names were converted to human gene symbols, whatever the organism studied; row order is not kept.

Column: 41537_2023_348_MOESM1_ESM.xlsx-Table_S3-Unnamed_1
Caption: Using condFDR we identified 256 (Table **S1**)  SUPPLEMENTAL MATERIAL
Genes (11): PHF5A, MCHR1, CBX7, MGAT3, APOBEC3C, CACNA1I, ADSL, SGSM3, MIEF1, ACO2, TAB1
